Paper: PMC10208461
Source: Rummagene, which extracts columns of genes from supplementary tables. Genes are given as human symbols even where the study used another organism, and not in the table's order.

Column: pone.0286122.s002.xlsx-Cancer-common_CR-CR_symbol
Caption: functional CRs in the gene set include 32 cancer-common CRs and 193 cancer-specific CRs (**S2 File**)  (XLSX)  Click here for additional data file
Genes (32): ACTL6A, ATM, ATR, AURKA, AURKB, BRCA2, BUB1, CDK1, CDK2, CTBP1, FBL, HNRNPA1, KMT2C, MGA, MORF4L1, NPM1, NSD2, PARP1, PRKDC, PRMT2, RB1, RBBP7, SGF29, SMARCA2, SMARCA4, SMARCD1, TP53, UCHL5, WDR5, YEATS2, YEATS4, ZBTB38

Column: pone.0286122.s002.xlsx-Cancer-specific_CR-CR_symbol
Caption: functional CRs in the gene set include 32 cancer-common CRs and 193 cancer-specific CRs (**S2 File**)  (XLSX)  Click here for additional data file
Genes (192): ACTL6B, ACTR5, AEBP2, AICDA, ANP32A, ANP32E, APOBEC3C, APOBEC3F, APOBEC3H, ARID3C, ARID5A, ARRB1, ASCL2, ASF1A, BACC1, BANF1, BANP, BARD1, BAZ2A, BCL10, BMAL1, BMI1, BOD1, BRD9, BRMS1, BRMS1L, BRPF3, CBX2, CBX8, CDC73, CECR2, CHMP1A, CHMP1B, CHRAC1, CIT, CUL5, DBF4B, DDB1, DDX21, DDX50, DHX30, DNTTIP2, DR1, DTX3L, ENY2, ERCC6, ERCC6L2, EXOSC6, EYA2, FBRSL1, FOXO1, FOXP1, FOXP4, FTO, FXR2, GLYATL1, HCFC2, HDAC11, HDAC5, HINFP, HMGB1, HMGN1, HMGN4, HP1BP3, HR, HSPA1A, IKZF3, ING5, INO80, INO80E, JADE3, JAK2, JARID2, JDP2, JPT1, KANSL1, KAT7, KAT8, KDM1B, KDM2B, KDM4D, KDM7A, KDM8, KMT5B, L3MBTL1, LBR, LEO1, MAP3K7, MAPKAPK3, MAX, MBD3, MBD6, MBTD1, MCRS1, MDC1, MIER3, MIS18BP1, MLLT6, MSL1, MYO1C, NAA60, NCOA1, NCOA7, NPAS2, NPM2, ORC2, PADI3, PADI4, PATZ1, PCGF2, PHC3, PHF10, PHF13, PHF14, PHF3, PHF6, PHF8, PIWIL4, POLE3, PPM1G, PPP2CA, PPP4R3A, PRDM10, PRDM5, PRDM6, PRDM8, PRKAB1, PRKAB2, PRR12, PSIP1, PWWP2B, RAC3, RAG2, RAI1, RARA, RCOR1, RING1, RIOX1, RIOX2, RIT1, RLIM, RMI1, RNF17, RNF20, RNF8, RSAD1, SAP130, SAP18, SAP30, SAP30L, SATB1, SETD3, SETD5, SETDB2, SF3B3, SHPRH, SIRT7, SMARCA5, SMARCAL1, SMYD1, SMYD3, SRSF1, SUPT3H, SUZ12, TAF3, TAF6, TDRD1, TDRD7, TDRD9, TERF2, TOP2B, TOX3, TOX4, TP53BP1, TSPYL4, TSPYL6, UBR7, USP16, USP21, USP22, USP49, WAC, WDR77, XRCC1, ZBTB4, ZBTB7C, ZCWPW1, ZNF516, ZNF541, ZNF592, ZNF687, ZNF711
